Gene lists read by software from the paper's tables and supplementary files (Rummagene). Names were converted to human gene symbols, whatever the organism studied; row order is not kept.

Genes (53): CUX2, SLC44A2, RAB3D, NOVA2, TBC1D13, ERCC2, ACADVL, NECTIN2, CPLX3, MAMSTR, ITGA1, ABCA8, CLPTM1, SLC22A1, GPAM, ABCA1, ZFPM1, MIDEAS, MYBPHL, NAT2, ABCA10, PKD2L1, OPA3, BCAM, CELSR2, TMEM258, ABCG8, HGFAC, CCHCR1, DOCK7, TYK2, GALNT6, APOE, TOMM40, LTA, SORT1, GPR61, ANXA9, ZPR1, ITK, ABCA6, IGSF23, SLC39A8, ATXN1L, CEACAM20, USP24, CETP, MAFB, BEST1, PPM1G, BCL3, IGF2R, FUT1
Column: oeaf009_supplementary_data.docx-2-Unnamed_2

Paper: PMC11843444
